Paper: PMC11640757
Source: Rummagene, which extracts columns of genes from supplementary tables. Genes are given as human symbols even where the study used another organism, and not in the table's order.

Column: animals-14-03364.nxml-Table_1-Gene_Name
Genes (9): ACACA DHCR7 FASN HMGCR LIPE PPARG PRL SREBF1 SREBF2
